Paper: PMC10827667
Gene lists read by software from the paper's tables and supplementary files (Rummagene). Names were converted to human gene symbols, whatever the organism studied; row order is not kept.

Column: 41380_2023_2183_MOESM2_ESM.xlsx-Bipolar_lithium_GWAS_results-REPORTED_GENE_S
Genes (27): ADCY2, ADM, ANK3, APOB, CADM3, CGNL1, DGKH, DPY19L3, ETV5, FAM178B, FAT4, FGGY, GRIK5, HOMER2, MKLN1, NCAN, NFIA, NFIX, PTGFR, RPRD2, SDCCAG8, SPATS2L, ST6GALNAC3, STAG1, TENM4, TMEM108, TRANK1

Column: 41380_2023_2183_MOESM2_ESM.xlsx-Bipolar_lithium_GWAS_results-MAPPED_GENE
Genes (25): ADCY2, AMPD3, ANK3, BICRAL, CACNB3, CADM3, CGNL1, DGKH, DPY19L3, FAM178B, FAT4, FGGY, GRIK5, HOMER2, LMAN2L, MKLN1, NCAN, PDE10A, PRSS35, RPRD2, SDCCAG8, SPATS2L, STAG1, TENM4, ZNF615
